Paper: PMC12934198
Source: Rummagene, which extracts columns of genes from supplementary tables. Genes are given as human symbols even where the study used another organism, and not in the table's order.

Column: MEC-35-e70271-s006.xlsx-All_Variants-symbol
Genes (667): AAMDC, AASDHPPT, ABHD10, ABHD13, ABI3BP, ACAT1, ACE2, ACER3, ACOD1, ACOT9, ACRBP, ADGRG2, AFF3, AGPAT3, AKAP11, AKAP17A, ALCAM, ALG11, ALG8, ALKBH8, ALOX5AP, AMOTL1, ANKRD10, ANKRD42, ANKRD49, APOO, APP, AQP11, ARAP1, ARHGAP20, ARHGAP31, ARHGAP42, ARHGAP6, ARHGEF7, ARRB1, ASB11, ASMT, ASMTL, ATM, ATN1, ATP10A, ATP11A, ATP4B, ATP5PF, ATP5PO, ATP6AP2, ATP6V1A, ATP7B, ATP8A2, B3GALT5, B3GLCT, B4GALT3, B4GALT4, BACH1, BBX, BCLAF3, BCOR, BEND2, BIRC2, BIVM, BLZF1, BOC, BORA, BRCA2, BRWD1, C1R, C1S, C2CD2, C3AR1, CAB39L, CAPN5, CASK, CASQ2, CASR, CBLB, CBY2, CCDC122, CCDC138, CCDC181, CCDC191, CCDC80, CCDC82, CCDC83, CCDC89, CCDC90B, CD4, CD47, CD86, CD96, CD99, CDADC1, CDC16, CDCA3, CDK8, CDKL5, CEP126, CEP295, CEP57, CEP97, CFAP44, CFAP47, CFAP91, CHAMP1, CHD1L, CHD4, CHORDC1, CHST10, CHST7, CIP2A, CKAP2, CLCN1, CLCN4, CLDN10, CLDN34, CLDND1, CLN5, CLNS1A, CLPB, CLSTN3, CLYBL, CNGA3, CNKSR2, CNMD, CNOT11, CNTN5, COG3, COG6, COL4A1, COL4A2, COL5A1, COL8A1, COMMD6, COPS7A, CPAP, CPB2, CPOX, CRACDL, CRACR2A, CREBZF, CRYL1, CRYZL1, CTC1, CTPS2, CTSC, CUL4A, CUL5, CWC15, CWF19L2, CXADR, CYFIP1, CYSLTR2, CYYR1, DACH1, DCBLD2, DCHS1, DCLK1, DCT, DCUN1D2, DCUN1D5, DDIAS, DDX10, DDX3X, DEUP1, DGKH, DHRS12, DHRSX, DIAPH3, DIPK2B, DIS3, DLG2, DMD, DNAJC15, DNAJC28, DNAJC3, DOCK9, DRD3, DSCAM, DUSP12, DYNC2H1, DYRK1A, DZIP1, EDAR, EED, EEF1AKMT1, EFHC2, EGFL6, EIF2S3, EIF5B, ELF1, ELMOD1, EMSY, ENO2, ENOX1, EPHA1, EPHB6, EPSTI1, ETS2, EXOSC8, EXPH5, F10, F5, FAM124A, FAM131B, FAM3B, FANCB, FARP1, FAT3, FBXL3, FBXO40, FILIP1L, FKBP4, FLT1, FLT3, FNDC3A, FOXM1, FOXO1, FREM2, FRMPD4, FRY, FSTL1, FUNDC1, FUT4, FZD4, GAB2, GABPA, GABRA5, GABRG3, GAP43, GART, GAS6, GATD3, GCC2, GDAP2, GDPD4, GEMIN8, GGACT, GJA3, GK, GLRA2, GNB3, GPALPP1, GPC5, GPC6, GPM6B, GPR15, GPR156, GPR161, GPR162, GPR34, GPR82, GPR83, GRAMD1C, GRIA4, GRM5, GRPR, GTF2E1, GTF2F2, GTF3A, GTPBP6, GTPBP8, GUCA1C, GUCY1A2, GUCY2F, GYG2, HAO2, HEPHL1, HERC2, HGD, HHLA2, HIKESHI, HJURP, HS6ST3, HSF2BP, HSPH1, HTR2A, ICOSLG, IFFO1, IFT57, IFT88, IGSF11, IGSF5, IL18BP, IL18R1, IL18RAP, IL1R1, IL33R, ILDR1, IMPG2, ING1, ING4, INPP4A, INPPL1, INTS4, INTS6, IPO5, IRS2, ITGBL1, ITM2B, JADE3, KATNAL1, KBTBD3, KCNJ6, KCNRG, KCTD14, KCTD4, KEL, KL, KLF12, KLF5, KLHL15, KLHL34, KLRG1, LACC1, LAG3, LAMP1, LATS2, LCA5L, LCMT2, LCP1, LIG4, LIMS1, LIPT1, LMO7, LNX2, LONRF2, LPAR5, LPAR6, LPCAT3, LRCH1, LRRC23, LRRC58, LSAMP, LTN1, M6PR, MAB21L1, MAB21L3, MAML2, MAN1A2, MAP3K15, MAP4K4, MAP7D2, MBTPS2, MCF2L, ME3, MED14, MED17, MED4, METTL16, METTL21C, MFAP5, MGAT4A, MICU2, MID1, MIPEP, MLF2, MLNR, MOGAT2, MORC3, MOSPD2, MPHOSPH8, MRE11, MRPL39, MRPL51, MRPS31, MRPS9, MSANTD4, MSL3, MTIF3, MTMR2, MTMR6, MTRF1, MTUS2, MXRA5, MYCBP2, MYH15, MYO16, NAA16, NAA50, NALCN, NARS2, NBEA, NCAM2, NCAPD2, NCK2, NDP, NECTIN3, NEK3, NEK5, NFKBIZ, NHLRC3, NHS, NIPA1, NIPA2, NLGN4X, NME7, NOP2, NOX4, NPAS2, NR0B1, NUDT15, NUMA1, NUP98, NYX, OCA2, OFD1, OLFM4, OMP, OTC, P2RY8, P3H3, PAK1, PAN3, PANX1, PARP11, PAXBP1, PCCA, PCDH17, PCDH20, PCDH8, PCDH9, PCF11, PCID2, PCP4, PCYT1B, PDE2A, PDE9A, PDGFD, PDHA1, PDS5B, PDXK, PEX5, PHB2, PHC1, PHEX, PHF11, PHKA2, PHLDB2, PHOX2A, PIANP, PIBF1, PIGA, PKNOX1, PLA1A, PLCXD1, PLCXD2, PNPLA4, POGLUT2, POGLUT3, POLA1, POLQ, POPDC2, POSTN, PPEF1, PPP2R3B, PRCP, PRDM15, PROSER1, PROZ, PRRG1, PRSS23, PSMG1, PSPC1, PTMS, PTPN6, PUDP, PWP2, QTRT2, RAB20, RAB30, RABL3, RAI2, RAP1GAP, RASA3, RASL11A, RB1, RBBP7, RBM26, RCBTB1, RCBTB2, RDX, REPS2, REV1, RFC3, RFX8, RGPD4, RHNO1, RIPK4, RMP64, RNASEH2B, RNF121, RNF149, RNF17, RNF6, RP2, RPGR, RPL24, RRP1B, RSF1, RSPH1, RUBCNL, RWDD2B, SACS, SAP18, SCEL, SCML2, SCNN1A, SENP7, SERPINE3, SESN3, SETD4, SFT2D2, SH2D1B, SH3KBP1, SH3RF3, SHISA2, SHROOM2, SIAH3, SIDT1, SIK1, SKA3, SLC10A2, SLC19A2, SLC22A15, SLC25A30, SLC35A5, SLC35F2, SLC36A4, SLC37A1, SLC5A3, SLC67A2, SLC9A2, SLC9A4, SLC9A7, SLC9D1, SLITRK1, SLITRK5, SLITRK6, SLN, SMS, SON, SOWAHC, SPAG17, SPART, SPATA13, SPICE1, SPRY2, SPRYD7, SRPX, ST3GAL6, ST6GAL2, STARD10, STARD13, STK24, STOML3, STS, STXBP5L, SUPT20H, SYAP1, SYTL2, SYTL5, TAB3, TAF13, TAF1D, TAGLN3, TBC1D4, TBC1D8, TBL1X, TBX15, TBX19, TDRD3, TEAD4, TENM4, TENT5C, TEX30, TGDS, TGFBRAP1, THAP12, TIPRL, TM9SF2, TMEM123, TMEM131, TMEM135, TMEM139, TMEM182, TMEM255B, TMEM272, TMEM39A, TMPRSS15, TMPRSS3, TMPRSS7, TMSB4X, TMTC4, TNFRSF19, TNFSF11, TNFSF13B, TPP1, TPP2, TRAPPC10, TRIM13, TRIM45, TRMT10C, TRPC4, TRPC6, TRPV5, TSC22D1, TSGA10, TSKU, TSPAN7, TSPAN9, TTF2, TUBGCP3, TUBGCP5, TULP3, TXLNG, TXNDC9, TXNL4B, TYR, U2AF1, UBAC2, UBASH3A, UBE3A, UCHL3, UFM1, UGGT2, UMODL1, UPF3A, UPK1B, USF3, USP12, USP16, USP25, USP35, USP5, USP9X, USPL1, UVRAG, UXS1, VANGL1, VEGFD, VPS36, VTCN1, VWA3B, VWA8, WARS2, WBP4, WDFY2, WDR3, WDR4, WDR73, WNT11, WWC3, XG, XPO4, ZAR1L, ZBED1, ZBTB20, ZBTB21, ZC3H12C, ZC3H13, ZDHHC20, ZDHHC23, ZFX, ZMYM2, ZNF384, ZPLD1, ZRSR2, ZYX
